Source: Rummagene, which extracts columns of genes from supplementary tables. Genes are given as human symbols even where the study used another organism, and not in the table's order.

Genes (444): ADGRV1, CALML5, S100A2, BNIPL, CYP24A1, TGM5, NOTCH3, SH3GL3, ENDOU, FLG2, PGLYRP4, CSTA, OSBPL6, RDX, TP63, NUAK2, VSIG8, IL20RB, HEG1, IVL, TMEM132A, RAET1E, HS6ST2, NIPAL4, SLC2A1, SLC13A4, ANXA1, RRAGD, SCNN1B, ANXA8, KRT23, A2ML1, ECM1, EEF1A2, CDK5R1, ETV4, FAM234B, KCNK7, SPRR1A, ARL4D, ALDH1A3, ASPG, FADS6, DSC3, PLPPR4, SALL4, GNG4, ZSCAN25, BCL11A, MDGA1, PTPN13, FAT2, PSG4, SDK2, APOC1, LRRC20, FOXN1, FAM25A, GPC1, ZBED2, CRCT1, LYPD3, EPHB4, NECTIN1, CACHD1, HILPDA, RNASE7, SLC10A6, ABTB3, DUSP7, BACH2, PI3, GRPEL2, IGF2BP3, SACK1C, GABRA3, WNT10A, RAB38, SLURP2, ANGPTL4, MARK1, DMKN, PGBD5, IQCJ-SCHIP1, MOXD1, WNT11, ARHGAP40, PTPRU, PPFIA4, PTK7, GABRE, DRC11, KRT17, COXFA4L2, MUC21, DLK2, WASF1, SLC7A5, SBSN, GSTT2B, PLA2G4E, CARD14, WFDC5, SLC37A2, SPRR2D, KLC3, TMPRSS11E, GJB6, DLX4, DAPL1, ATP6V1C2, PTPRZ1, SLURP1, ANKRD35, KRT14, PAX9, AJUBA, FLG, SPINK5, GSDME, DSG1, ALOX12, GNA15, MCM7, TGM2, ANKRD65, P2RY1, TSLP, TENT5B, LY6D, ALOX12B, S1PR5, PGLYRP3, TMPRSS11A, VSNL1, PENK, TIAM1, TMEM79, UNC93A, MAL, RIMKLB, CDA, SYNPO2L, AMIGO2, GABRR1, EPHX3, SEMA3F, PHGDH, FZD10, PADI3, NXPH4, RHOV, SCNN1G, KLK8, EFNA3, KLRG2, HYCC1, KLF8, PLAG1, IL36RN, CRISPLD1, DSG3, KRT4, SULT2B1, ANXA9, RNF222, ZNF365, CLDN8, KRT15, GPR157, ZNF273, HSPB8, ATP6V0A4, HES2, GPR78, SUSD4, CD109, DUOXA1, TEX101, SACK1D, GRHL1, CHL1, DEFB1, SLC1A3, PON3, KLHDC8B, CXCL14, IL36A, PIM1, TGM3, MKRN3, PADI1, KRT5, SACK1A, PLA2G4D, RHBG, PDZD2, ZNF556, RHCG, GLDC, ROBO2, KRT31, LIPK, ESM1, SERPINB3, ULBP2, PHLDA1, EFNB3, KRT1, FMO2, RAET1L, PAK6, GSDMC, KRT6C, MMP11, COCH, LGALS7B, MAB21L4, DSP, TNFSF18, EMP1, SPRR2A, FGFR3, FBN3, IFFO2, SLC6A4, IL12A, LOX, COL8A2, CYSRT1, ESPL1, SLC6A11, SERPINA5, ASB4, QPRT, KRT75, PPL, BBOX1, SFN, FBXO2, CLIP4, VSIG10L, PNLIPRP3, NDRG4, C3orf80, CRABP2, KRT13, PTCD1, APOC2, KRT79, SPRR2E, ADGRF4, PTHLH, CALML3, TMPRSS11B, SPRR3, ALOXE3, NEURL3, SASH1, TMPRSS11D, SERPINB13, PAQR5, DUSP14, SPRR4, CERS4, INKA1, WEE1, GBP6, SCAND3, USH1G, C6orf15, TGM1, VASN, CERS3, KRT6A, TMPRSS13, GPR15LG, EHD3, CLCA4, CMKLR2, FRMD6, ATP12A, LY6G6C, DUSP5, SLC39A2, HOPX, DUOX1, KLK12, RNF39, ITPRIP, BNIP3, FABP5, IL36G, SAA1, CFAP251, MUC15, CELSR2, RGS20, PKP1, GLTP, KCNQ3, TMEM40, CDHR1, HEPHL1, STEAP1B, PABPC1L, NTRK2, HOGA1, TMEM63C, CIMAP2, SLC6A15, CDH16, ARHGAP23, TMPRSS11F, CST6, PIPOX, TFAP2C, MUC22, PPP2R2C, AIF1L, TENM2, PMAIP1, S100A8, CFAP20DC, CD207, AQP3, TRIM6, CD164L2, HLF, LYPD2, KLK7, GLB1L3, SERPINB2, KRTDAP, ATG9B, SPAG17, CNFN, NOS1, PYGL, CAPNS2, CSTB, TPRG1, ANXA8L1, RARG, GJB2, SYT1, TNFRSF19, PACSIN3, DKK2, SERPINB4, CAPN14, NPR3, SDS, SPINK7, KIFC3, CRNN, KCTD11, SCEL, KLK10, KLHDC8A, TP53AIP1, THSD7B, ZNF185, ALDH3B2, KRT24, TFAP2B, BNC1, PCDHGA6, GALNT14, WFDC12, WNT5A, USP6, LPL, FGF11, CYP4F22, KLK13, EGFL6, CLDN17, TINCR, PRSS27, GJA1, TMEM45A, EDDM13, CGNL1, IRX4, GRHL3, RNF217, FOXE1, IGFL1, IGF2BP1, RAET1G, ARHGEF4, PTN, FJX1, KRT80, NCCRP1, KRT6B, PPP1R14C, KLK6, SPRR5, S100A7, SDR9C7, KRT16, NUDT11, TPD52L1, RASGEF1A, LZTS1, NAB2, SMIM38, S100A9, CPA4, ANOS1, TMEM217, DKK1, TFR2, LPAR3, FBXO27, UBE2E2, KRT3, IPPK, DENND2C, ELOVL4, NTF4, ACP7, CWH43, EPGN, RDH12, HROB, GPNMB, KRT78, ZNF750, CLCA2, SPRR1B, RORA, SOX15, CBX2, POU3F1, TRIM29, SMO, ZBTB10, VANGL2, SNX31, SPTBN2, SFRP4
Column: 40364_2024_623_MOESM2_ESM.xlsx-up-GeneName

Genes (284): CHST5, GALNT6, SULT1C2, SLC28A2, MLLT3, ABCC8, SLC35A3, ZG16B, TPD52, MEP1A, CLDN2, AGR3, UCN3, CTSE, GIPR, TPSG1, PLAAT2, TEX35, PIERCE2, OCIAD2, C13orf46, SULT1B1, DAZ3, FAM177B, ACKR4, AOC1, HTR2B, AQP2, ODAM, MLN, TUBAL3, DPP4, MUC2, CAPN8, OLFM4, B3GALT5, MYBPC1, NXF3, GCNT4, KDELR3, STARD10, HEPH, ADAT3, PIK3C2G, GKN2, RIMKLA, SVIP, ACSM1, MLPH, MUCL3, NPHS2, STMN2, TRPM5, AKR1B15, ADH1C, MUC6, CA14, GALNT7, ANK1, LEFTY1, CEACAM5, ASPHD2, ADGRG2, FCGBP, CREB3L1, REPS2, PLA2G10, FAM47E, UGT1A10, SLC26A3, GPR35, ACSM3, RAB3B, TFF1, DDX60L, SLC5A5, CYP4F12, S100P, GSTA1, SHD, SST, CGREF1, ENTPD5, CYP2C9, CEACAM18, TLE6, RORC, SAMD13, BCAS1, TM6SF2, TRABD2A, SMPDL3B, PRR15, SYTL2, SPDEF, ATOH1, CRACD, NECTIN3, CLCA1, BCL2L14, HSD17B2, PLCB4, OSBPL7, FBP2, IL1R2, AGR2, HTR1D, OTC, NR3C2, ST6GALNAC1, VSTM5, DISP2, ATP2A3, IQGAP2, SLC9A2, LRRIQ4, TSPAN1, S100A5, NME5, CCDC68, SYTL5, LRRC66, SCGB2A1, FSIP2, CYSTM1, AADAC, ARX, CDH15, XKR9, ZG16, CMBL, SLC45A3, GALNT5, OASL, SMPD3, CHP2, KLK15, MUC17, PTPRN2, ANO5, CIST1, RNASE4, SLC38A11, CNDP1, GRIN2D, GLB1L2, CA2, MT1F, ELAPOR1, PPP1R1B, SULT1A1, PLAAT4, FAM3B, PHGR1, NUTM1, CAPN13, SPINK4, SLC4A4, ARL14, KLK3, MUC5AC, ATP7B, REG4, TM4SF4, FAM135B, BCO1, ZMYND12, DAZ4, GSDMB, MFSD6L, STXBP6, VSIG2, HPGD, SLC1A1, FER1L6, RETREG1, GCG, CHGA, NEUROG3, HYAL1, PPARG, REP15, MYRFL, UTP14C, NRG4, CACNA1A, SLC4A8, CIDEC, CCSER1, MUC5B, TFF2, TMEM238, LDHD, NEDD8-MDP1, TFF3, GALNTL6, SLC9A4, KCNK5, LIPH, TRNP1, C11orf86, RAB27B, MYPN, AKR7A3, KCNE3, C14orf180, DNAAF4, BHLHE41, ANTKMT, NXPE1, CRIP1, GPT, CAPN9, NWD1, TMEM238L, VSTM2A, MISP3, TPGS1, LYZ, TEKT5, UGT1A1, GOLM1, GALNT8, ANXA10, BANK1, C9orf152, CDHR3, CRACR2B, ADAM28, TRPM4, FMO5, NAT1, PDIA2, ADH4, ANKFN1, LGALS4, AMN, C1QL1, MARCHF3, GBP3, MMP28, DAZ2, ACER2, KLF2, SPIRE2, ITLN1, RASSF6, SGSM1, IL17REL, CADPS, VSIG1, GPER1, UGT2B15, PLAC8, HSD11B2, ERN2, SACK1E, C3orf85, ADH1A, TMPRSS15, GCNT1, CDC42EP5, GLOD5, PPP1R36, SLC18A1, PRR15L, ANG, CCDC190, SMIM33, S100A6, TMEM82, TTC39A, AXDND1, SYT16, HHIP, NOSTRIN, DNAJC12, SPACA4, VILL, EPHA10, AHCYL2, RAB27A, ATP2C2, KRT20
Column: 40364_2024_623_MOESM2_ESM.xlsx-down-GeneName

Paper: PMC11304724
